Source: Rummagene, which extracts columns of genes from supplementary tables. Genes are given as human symbols even where the study used another organism, and not in the table's order.

Genes (33): SLC3A2, PLXNA1, CCT8, ITGB2, C3AR1, FCGR2B, ATP5F1B, FCGR1A, CD9, CD14, SLAMF7, STEAP3, CD274, ITGA5, PLXNB2, ITGA4, LRP1, P2RX7, TFRC, CSF1R, EEA1, RTN4, LILRB3, CCT3, MRC1, NRP1, ACLY, TLR2, B2M, CD93, CD36, ITGA6, CD48
Column: pone.0033297.s006.xlsx-Table_S3-Unnamed_2
Caption: , **Table S3**  Plasma membrane proteomics of bone marrow-derived dendritic cells (BmDC). Overlaps between plasma membrane protein expression in BmDCs and the macrophage signatures identified (see Fig. 1 and Table S2), as well as the BmDC signature were identified based on the t-test and G-test. Protein markers of BmDCs (BmDC signature) were defined as those that were consistently up-regulated (G>1.5 and p<0.05; red) or down-regulated (G<−1.5 and p<0.05; green) relative to all macrophage populations tested.(XLSX)  Click here for additional data file

Genes (58): ENPP1, ATP5F1C, ADGRE1, HSD17B4, LMNB1, CLEC6A, HNRNPLL, GNAI3, SOAT1, MGLL, SQOR, MPEG1, LRRC25, CAT, ACAA2, GNAO1, TBXAS1, RPN1, CLEC7A, PLXNB2, ITGB1, LY9, IDH1, CD300A, PYGL, ACOX3, MYOF, FCGR1A, ATP5PB, MRC1, ATP5F1A, EFTUD2, ANPEP, SLC25A5, AXL, PLD3, ARF4, UGGT1, HYOU1, LRPAP1, GDA, CD180, DDOST, ESYT1, RFTN1, MYO1G, ITGA5, EEA1, HADHB, AK2, RPN2, TFRC, CYBB, EVI2B, ALCAM, SIRPA, CTSA, MMP12
Column: pone.0033297.s006.xlsx-Table_S3-Unnamed_16

Genes (16): ITGA5, ATP1A1, TBXAS1, ESYT1, CYBB, ALCAM, CD14, MPEG1, LRPAP1, SIRPA, ARF4, CD93, STEAP3, LRP1, ITGB1, CD36
Column: pone.0033297.s008.xlsx-Table_S5-Unnamed_2
Caption: **Table S5**  Plasma membrane proteins differentially expressed in Csf2 −/− mice. eMPCs isolated from wild-type (wt) and Csf2−/− mice were analyzed by mass spectrometry. Differentially expressed proteins were identified by the t-test (p<0.05) and G-test (G>1.5 or <−1.5). Red = up-regulated and green = down-regulated in eMPCs isolated from Csf2−/− relative to wt mice.(XLSX)  Click here for additional data file

Genes (95): PLD3, DDOST, CALHM6, HNRNPLL, SIRPA, AK2, MMP12, CD40, ADGRE1, ITGAL, IRGM, ACLY, CD86, IDH1, ITGB1, RPN1, ATP5PB, CYBB, LMNB1, STAB1, HADHB, AXL, NOS2, HYOU1, ACSL1, ENPP1, MPEG1, FASN, CD300A, GDA, TAP1, EVI2B, ATP1A3, SLAMF7, ACAA2, ITGA6, RPN2, CD38, FCGR3A, LRP1, PROCR, CCT4, MYOF, GNAI3, LRPAP1, TLR2, ICAM1, PYGL, NRP1, ATP5F1A, GNAO1, CLEC7A, ALCAM, LY9, MRC1, ITGA4, PLXNC1, MYO1G, EEA1, ATP5F1C, CLEC6A, PLXND1, ITGB5, ADAM10, CD84, FCGR1A, ATP1A1, CTSA, UGGT1, SOAT1, MGLL, LRRC25, ARF4, PACC1, ANPEP, TFRC, ITGAV, CD180, ESYT1, PLXNB2, CAT, RFTN1, HSD17B4, ISG15, SQOR, CD274, TBXAS1, SLC25A5, ATP1B3, ITGA5, EFTUD2, ACOX3, CD36, HSPD1, FCGR2B
Column: pone.0033297.s007.xlsx-Table_S4-Unnamed_2
Caption: **Table S4**  Plasma membrane proteomics of thioglycolate-elicited myeloid peritoneal cells (eMPCs). Overlaps between plasma membrane protein expression in eMPCs and BmMs, M1, M2, and BmDCs (highlighted in blue) were identified based on the t-test and G-test. For example, overlaps between eMPCs and the BmDC signature were defined as those proteins for which expression in eMPCs (like BmDCs) is consistently up-regulated (G>1.5 and p<0.05; red) or down-regulated (G<−1.5 and p<0.05; green) relative to all macrophage populations tested.(XLSX)  Click here for additional data file

Genes (172): CD38, TPP1, ENTPD1, CD274, PTPRA, VAPA, RAP2B, GNAI2, GNB1, SLC25A4, HMOX1, LILRB4, LRRC25, ATP5F1A, TBXAS1, TFRC, RAB18, ATP1B3, FCGR2B, OSBPL8, NRP1, CLEC7A, HSD17B12, ICAM1, EVI2B, SSR1, LY9, ATP5F1B, CD48, IDH1, LILRB3, EMB, GNAI3, ARF5, TAPBP, ACSL1, CLEC6A, MGLL, HNRNPLL, ADGRE1, BCAP31, PFKP, ACLY, AP2B1, CD9, HADHB, DARS1, MYO1G, CD72, ACAA2, CD40, LRP1, ATP2A1, SLC3A2, AK2, CD14, HYOU1, MPP1, CCT8, MSR1, FASN, RPN2, ITGB5, HSPD1, ITGAL, ECHS1, PACC1, MYOF, EEA1, LGALS9, GDA, TLR2, ATP1A1, ITGB2, ISG15, LRPAP1, PYGL, CD36, TRPV2, SQOR, SLAMF7, ARPC3, HMGCL, PLXNA1, NOS2, OSTC, VPS35, ARF4, IRGM, CCT3, TAP1, CD300A, ARL8A, FCER1G, NRP2, LMNB1, UGGT1, PLXNC1, ITGAV, P2RX7, LNPEP, RFTN1, CD47, ITGA5, ATP6V1A, GNAO1, AXL, ALCAM, RAC1, CD93, ABHD12, PTPRJ, CCT4, ABCA1, ITGAX, ITGAM, CD180, STAB1, NPTN, RPS8, SIRPA, RAB1B, PTPRC, CSF1R, NCEH1, PLD3, ATP5F1C, IGSF6, KPNB1, HSD17B4, ATP2B1, FCGR1A, CALHM6, HSD17B11, SOAT1, C3AR1, TUBB4B, ABCC1, ATP1A3, ENPP1, ACOX3, EFTUD2, PRDX4, CAT, MRC1, RTN4, CTSA, ITGA4, CD86, SURF4, PLXNB2, PROCR, ADAM10, ANPEP, STEAP3, PLXND1, CD84, GNB2, ITGB1, ESYT1, CYBB, RPN1, ATP5PB, CD44, SLC25A5, ITGA6, DDOST, B2M, RAB14, MPEG1, MMP12, FCGR3A
Column: pone.0033297.s004.xlsx-Table_S1-Unnamed_2
Caption: **Table S1**  Plasma membrane proteins detected by LC-ESI-MS/MS in myeloid cells. Bone marrow precursor cells were differentiated into bone marrow-derived macrophages (BmM), classically-activated macrophages (M1), alternatively-activated macrophages (M2), and bone marrow-derived dendritic cells (BmDC). Plasma membrane proteins for each cell type (N = 6) were isolated, analyzed by mass spectrometry, and quantified by spectral counting, the total number of peptides identified by LC-ESI-MS/MS analysis.(XLSX)  Click here for additional data file

Genes (33): CALHM6, ATP5F1B, CD86, NRP1, TLR2, P2RX7, NOS2, ITGB1, CD36, ACSL1, SLC3A2, ITGAL, TFRC, NRP2, FCGR3A, IRGM, ITGA4, CSF1R, PROCR, STEAP3, CD274, CD93, TAP1, C3AR1, ADGRE1, ISG15, CD40, MRC1, ICAM1, SLAMF7, CD48, LRP1, CD38
Column: pone.0033297.s005.xlsx-Table_S2-Unnamed_2
Caption: **Table S2**  Identification of plasma membrane proteins that distinguish amongst polarized macrophages. Protein markers specific for each macrophage population tested (or signatures) were identified based on both the t-test (p-value) and G-test (G-statistic). Protein markers for a given cell type were defined as those that were consistently up-regulated (G>1.5 and p<0.05; red) or down-regulated (G<−1.5 and p<0.05; green) relative to all macrophage cell types tested. Statistical significance cutoffs for the G-test and t-test were established by random permutation analysis to ensure that the false-discovery rate <5%.(XLSX)  Click here for additional data file

Genes (31): ITGB5, CD36, CD9, ANPEP, ADAM10, ITGA6, CD84, ATP1A3, FCGR1A, CCT4, PLXNC1, NRP1, PLXNB2, ITGAX, TLR2, FCGR2B, ICAM1, TFRC, CD14, ACLY, PLXND1, ENPP1, RTN4, PACC1, ITGAV, HSPD1, ITGA4, ITGB2, LY9, ATP1B3, ATP1A1
Column: pone.0033297.s005.xlsx-Table_S2-Unnamed_13

Genes (15): CCT3, ITGA5, ITGA6, EEA1, LILRB3, CCT8, PLXNA1, FASN, LRP1, FCGR2B, STAB1, CD274, SLAMF7, B2M, ACLY
Column: pone.0033297.s005.xlsx-Table_S2-Unnamed_24

Paper: PMC3299764
